Source: Rummagene, which extracts columns of genes from supplementary tables. Genes are given as human symbols even where the study used another organism, and not in the table's order.

Genes (6): PDE5A CDK4 IL6 ERBB2 BCL2 BAX
Column: 42003_2025_7519_MOESM2_ESM.pdf-12-β-actin

Paper: PMC11742916
